Paper: PMC8916033
Source: Rummagene, which extracts columns of genes from supplementary tables. Genes are given as human symbols even where the study used another organism, and not in the table's order.

Column: fnmol-15-852243.nxml--Gene
Caption: (Bio-Rad, Hercules, CA, USA). qPCRs were performed in technical triplicates for each gene/primer set (**Table 1**)  qPCR primers used in experimentsIRF7IFIT1STAT1STAT2IFIT3IFNA4IFNB1RIG-IIFIH1IL-10IL-6MCP1CXCL10GAPDHSTINGND1COX1
Genes (17): CCL2, CXCL10, GAPDH, IFIH1, IFIT1, IFIT3, IFNA4, IFNB1, IL10, IL6, IRF7, MT-CO1, MT-ND1, RIGI, STAT1, STAT2, STING1
